Source: Rummagene, which extracts columns of genes from supplementary tables. Genes are given as human symbols even where the study used another organism, and not in the table's order.

Genes (41): PSAP, YWHAZ, TIMP1, GPI, CNTN2, VIM, LGALS1, PRDX2, BCAN, CD44, ITIH1, CA1, GSTP1, TUBB, RNASET2, FGA, CNTN1, TCN2, CD14, PARK7, FGB, ACTG1, LY6H, FGG, HBD, IGSF8, PGK1, CAT, PCOLCE, TNFRSF21, TPI1, CD59, PPIA, FUCA1, FCGBP, HBB, MMP2, PLTP, ITIH2, CLU, PLXDC2
Column: 2045-8118-10-17-S3.xlsx-Ark1-Gene_symbol
Caption: between the membrane mRNA and the 46 differentially abundant cyst fluid proteins (Additional file **3**)  Additional file 3Comparison of protein results versus mRNA data. The reported proteins with increased or decreased abundance in AC fluid relative to CSF are plotted against corresponding membrane mRNA microarray data in order of significance in membrane data  Click here for file

Paper: PMC3641952
